Paper: PMC7264360
Gene lists read by software from the paper's tables and supplementary files (Rummagene). Names were converted to human gene symbols, whatever the organism studied; row order is not kept.

Column: 41598_2020_Article_65369.nxml--HGNC
Caption: To strengthen the TET**1**  Genes selected for the TET1 affected genes model and their fold change in TET1 knockout experimentRAI14HGSNATPLAG24APARD3BALS2CR11DALRD3MUC2ERCC5GUSBP1RALYLSIX6
Genes (9): MUC2, PARD3B, DALRD3, HGSNAT, ERCC5, RALYL, SIX6, CATSPERT, RAI14
